Paper: PMC5422868
Source: Rummagene, which extracts columns of genes from supplementary tables. Genes are given as human symbols even where the study used another organism, and not in the table's order.

Column: 12881_2017_414_MOESM1_ESM.docx-0-Name
Caption: cataract human or mouse were selected through a review of the literature (Additional file **1**)  List of reported paediatric cataract genes selected for sequencing in this study. (DOCX 39 kb)
Genes (50): AGK, BFSP1, BFSP2, CHMP4B, COL4A1, CRYAA, CRYAB, CRYBA1, CRYBA4, CRYBB1, CRYBB2, CRYBB3, CRYGA, CRYGB, CRYGC, CRYGD, CRYGS, EFNA5, EPHA2, EYA1, FOXE3, FTL, FYCO1, GALE, GALK1, GCNT2, GJA1, GJA3, GJA8, HSF4, LIM2, MAF, MIP, NECTIN3, NHS, NRCAM, NSDHL, PAX6, PCBD1, PITX2, PITX3, SIX5, SORD, SOX1, SOX2, SPARC, TDRD7, TMEM114, VIM, VSX2

Column: 12881_2017_414_MOESM2_ESM.xlsx-Total_variants-Genes
Caption: known congenital cataract genes using an Ion AmpliSeq custom amplicon panel. A total of 1,0**2**  List of annotated and selected variants. (XLSX 41 kb)
Genes (33): BFSP1, BFSP2, COL4A1, CRYAA, CRYBA1, CRYBA4, CRYBB2, CRYBB3, CRYGA, EFNA5, EPHA2, EYA1, FYCO1, GCNT2, GJA1, GJA3, GJA8, LIM2, MAF, MIP, NECTIN3, NHS, NRCAM, NSDHL, PAX6, PCBD1, PITX3, SIX5, SORD, SOX1, SPARC, TMEM114, VSX2

Column: 12881_2017_414_MOESM2_ESM.xlsx-Exonic_variants-Genes
Caption: known congenital cataract genes using an Ion AmpliSeq custom amplicon panel. A total of 1,0**2**  List of annotated and selected variants. (XLSX 41 kb)
Genes (20): BFSP1, BFSP2, COL4A1, CRYBA1, CRYBA4, CRYBB3, CRYGA, EPHA2, EYA1, FYCO1, GJA1, GJA3, GJA8, MAF, NRCAM, NSDHL, PITX3, SIX5, SORD, VSX2

Column: 12881_2017_414_MOESM2_ESM.xlsx-Rare-novel_protein_chaning-Genes
Caption: known congenital cataract genes using an Ion AmpliSeq custom amplicon panel. A total of 1,0**2**  List of annotated and selected variants. (XLSX 41 kb)
Genes (6): COL4A1, CRYGA, GJA1, MAF, NRCAM, VSX2
